Source: Rummagene, which extracts columns of genes from supplementary tables. Genes are given as human symbols even where the study used another organism, and not in the table's order.

Genes (15): ZMYM2, CNKSR2, GEMIN5, CACNA1I, PSMD12, VARS1, NAA15, MECP2, CTNNB1, PURA, GRIN2A, OPHN1, GRIN2B, CLCN4, SOS1
Column: genes-15-01441.nxml-Table_1-Gene

Paper: PMC11594224
